Paper: PMC9886283 (part 55 of 238)
Gene lists read by software from the paper's tables and supplementary files (Rummagene). Names were converted to human gene symbols, whatever the organism studied; row order is not kept.

Column: Table1.XLSX-target_module_up_symbol-Unnamed_230
Caption: Click here for additional data file
Genes (2361): AAK1 AASS ABCA3 ABCA7 ABCB9 ABCC1 ABCC5 ABCE1 ABCF3 ABHD10 ABHD17B ABHD2 ABHD4 ABHD6 ABL1 ABLIM3 ACACA ACAD8 ACADM ACAN ACAP1 ACAT1 ACBD3 ACLY ACOT9 ACP1 ACSL3 ACTA2 ACTB ACTG2 ACTL6B ACTN3 ACVR1 ACVRL1 ADAM10 ADAM12 ADAM17 ADAM23 ADAM28 ADAMTS6 ADAMTSL3 ADAT1 ADCY1 ADCY7 ADCY8 ADCY9 ADGRB2 ADGRE2 ADGRE5 ADGRL2 ADH1A ADO ADPRH ADRA2A ADRA2C ADRM1 ADSS2 ADTRP AFDN AFF4 AGL AGO2 AGPAT4 AGR2 AIMP2 AJAP1 AK2 AKAP10 AKAP17A AKAP7 AKR1A1 AKR1C2 AKR7A2 AKT1 ALDH1A2 ALDH1B1 ALDH4A1 ALDH6A1 ALDH9A1 ALDOC ALMS1 ALOX12 ALPK1 ALPL AMBRA1 AMD1 AMDHD2 ANAPC13 ANAPC15 ANAPC5 ANKFY1 ANKLE2 ANKRA2 ANKRD10 ANKRD12 ANKRD17 ANKRD36 ANKRD6 ANO1 ANO10 ANO2 ANP32B ANP32E ANTKMT ANXA3 ANXA4 ANXA7 AP1M2 AP3D1 AP3S1 AP5Z1 APBB2 APC2 APLP1 APOL3 APOL6 APPL1 ARAP1 AREL1 ARF6 ARFIP2 ARHGAP1 ARHGAP32 ARHGDIG ARHGEF10 ARHGEF2 ARHGEF26 ARHGEF3 ARHGEF7 ARIH2 ARK2N ARL15 ARL4A ARL4C ARL4D ARL6IP1 ARL6IP5 ARMC1 ARMC9 ARMCX4 ARMCX6 ARNT ARPC1B ARPC4 ARPC5L ARSB ARSF ASAP1 ASF1B ASNSD1 ASPH ASTN2 ATAD2 ATG12 ATG13 ATG4A ATIC ATP10A ATP10B ATP11B ATP13A2 ATP1A2 ATP1B1 ATP2B2 ATP2C2 ATP5F1D ATP5PF ATP6V0E2 ATP6V1A ATP6V1C1 ATP6V1D ATP6V1E1 ATP6V1G1 ATR AURKAIP1 AVPI1 AVPR1A AXIN1 AXL AZGP1 AZIN1 B3GAT1 B3GNT4 B4GALNT1 B4GAT1 BACE2 BAG3 BAG4 BAG6 BAIAP3 BAK1 BATF3 BBIP1 BCCIP BCL11A BCL2L13 BCL2L2 BCL7B BCL9 BCLAF1 BDH2 BEST1 BET1L BGN BHLHE40 BICRA BIK BLM BLTP2 BLVRA BMP4 BMPR2 BMS1 BNC1 BNIP3 BORA BORCS6 BPNT2 BRAP BRCA1 BRINP1 BRSK2 BSDC1 BSN BSPRY BST2 BUB1 BUB1B BUD23 BUD31 BZW1 C1GALT1C1 C1RL C1orf115 C2CD2 C2CD3 C3 C3AR1 CA11 CA4 CA5B CA6 CAAP1 CAB39L CACNA1I CACNB3 CACNB4 CACNG2 CAD CADM1 CALCOCO1 CALCRL CALM3 CALU CALY CAMK2B CAP1 CAPN11 CAPRIN1 CARHSP1 CASP10 CASP2 CASP6 CAVIN1 CBFA2T2 CBFA2T3 CBFB CBLB CBLL1 CBR4 CBX5 CBX8 CBY1 CCDC121 CCDC134 CCDC15 CCDC28A CCDC57 CCDC69 CCDC81 CCDC85B CCDC90B CCDC92 CCL2 CCNA1 CCNA2 CCND3 CCNF CCNG2 CCNL1 CCP110 CCPG1 CCR1 CCR2 CCRL2 CCT4 CCT7 CD14 CD151 CD160 CD164 CD247 CD320 CD47 CD74 CDC123 CDC14A CDC14B CDC23 CDC25B CDC42BPA CDC42EP1 CDC42EP3 CDCA3 CDCA4 CDH13 CDH15 CDH2 CDH20 CDH9 CDIP1 CDIPT CDK1 CDK14 CDK17 CDK2AP1 CDK3 CDK5R1 CDK5R2 CDK5RAP1 CDK6 CDK7 CDKAL1 CDKL3 CDKN3 CDT1 CEACAM6 CEBPD CELSR3 CEMIP2 CENPN CEP112 CEP290 CEP295 CEP55 CEP68 CERK CES1 CES2 CETN2 CFAP46 CFLAR CGRRF1 CH25H CHD5 CHEK2 CHMP6 CHN1 CHP2 CHPF2 CHPT1 CHRD CHRNA10 CHST10 CHST3 CIAO3 CIB1 CIDEA CIITA CILK1 CIRBP CIRSR CIT CKAP5 CKS2 CLASP2 CLCN6 CLEC16A CLEC1A CLEC2B CLEC2D CLINT1 CLIP3 CLIP4 CLK3 CLPX CLSTN1 CLU CLUH CLUL1 CMA1 CMKLR1 CMPK1 CMTR1 CNBP CNN1 CNNM1 CNNM2 CNOT6 CNOT7 CNPY3 COA4 COA7 COASY COG5 COL1A1 COL4A5 COL5A3 COL8A2 COL9A1 COLQ COMMD10 COMMD4 COPB1 COPB2 COPS3 COPZ2 COQ8A CORIN CORO1A CORO1C COX15 COXFA4L2 CPD CPLANE1 CPNE7 CPOX CPVL CRBN CREG1 CRELD2 CRHR1 CRIM1 CRIP1 CRISPLD2 CRMP1 CROT CRTAP CRTC1 CRTC3 CRYZ CRYZL1 CS CSDE1 CSE1L CSF2 CSGALNACT1 CSGALNACT2 CSK CSNK1G1 CSPG5 CSRNP3 CSTA CSTB CTDP1 CTLA4 CTNNAL1 CTR9 CTSB CTSF CTTN CUL4A CUL4B CUL9 CXCL10 CXCL12 CXCL2 CXCL3 CXCL6 CXCR4 CXCR6 CYB561 CYB5R4 CYBA CYC1 CYFIP1 CYP26B1 CYP2D6 CYP46A1 CYP7B1 CYTH1 CYTH2 CYTH3 CYTIP DAPP1 DAXX DCAF1 DCAF4 DCAF8 DCHS1 DCLK2 DCLRE1C DCP2 DCPS DCTD DCUN1D2 DCUN1D4 DDAH2 DDIT3 DDIT4 DDR1 DDRGK1 DDX11 DDX23 DDX39A DDX42 DDX46 DDX47 DDX54 DECR1 DELE1 DENND1A DENND2B DENND2D DENND3 DENND6B DENR DERL2 DET1 DFFB DGAT1 DGCR8 DGKG DGKI DHDDS DHRS11 DHRS3 DHRS7 DHX29 DIO2 DIPK2B DIRAS2 DKK3 DLC1 DLG2 DLG4 DLGAP5 DLL3 DMAC2 DMPK DMTF1 DNAAF2 DNAH6 DNAJA1 DNAJB1 DNAJB14 DNAJB2 DNAJC2 DNAJC6 DNAJC7 DNAJC9 DNALI1 DNM1 DNMT3B DOC2A DOCK6 DOLK DOP1A DPF3 DPY19L1 DPY19L4 DPYSL3 DR1 DSCC1 DTX3 DUS1L DUSP14 DUSP22 DUSP6 DYNC1H1 DYNC1LI1 DYNC2I1 DYRK3 DYRK4 DZANK1 E2F2 E2F5 E2F6 E4F1 EBNA1BP2 EBP ECD ECE1 ECH1 ECHS1 ECI1 ECT2 EDA EDEM1 EEF1A1 EEF1D EFCAB11 EFCAB14 EFNB2 EFR3A EFS EGFL6 EGLN1 EGR3 EGR4 EHD1 EHHADH EIF2AK1 EIF2B1 EIF2B5 EIF2S3 EIF3J EIF4A3 EIF4EBP1 ELF1 ELF4 ELK1 ELL2 ELMO1 ELMO2 ELN ELOVL6 EMC2 EMC7 EMC8 EMD EML1 EML3 EMX2 ENAH ENDOU ENO2 ENOPH1 ENOX1 ENPP4 ENTPD1 ENTREP1 ENTREP2 EOGT EPB41L4A EPHA3 EPHA4 EPHA5 EPHB1 EPN2 EPRS1 EPS15 EPS15L1 EPS8 EPS8L1 ERAP2 ERBB2 ERBB3 ERBB4 ERCC3 ERLIN1 ERMAP ERO1A ESD ESF1 ESM1 ESPL1 ESRRG ESYT1 ETFB ETNPPL ETV3 EVC EVL EXOSC8 EXOSC9 EXPH5 EZH2 F12 F2R F3 FAAP100 FABP6 FAF2 FAIM FAIM2 FAM110B FAM120A FAM131B FAM149A FAM193A FAM216A FAM8A1 FANCI FAP FAS FASTK FASTKD5 FBN2 FBXL15 FBXL6 FBXL7 FBXO11 FBXO2 FBXO38 FBXO41 FBXO46 FBXO5 FBXO7 FBXO9 FCN3 FDX1 FEM1B FEN1 FEZ2 FGD2 FGD6 FGF5 FGFR4 FGR FHL1 FHOD3 FIG4 FKBP14 FKBP1B FKBP3 FKBPL FLT1 FLT4 FMNL1 FMR1 FOS FOSB FOXF2 FOXI1 FOXJ2 FOXJ3 FOXL2 FOXO3 FOXO4 FOXRED2 FRG1 FRMPD4 FRS2 FRS3 FRY FRZB FSCN1 FSD1 FUCA1 FUS FUT1 FUT6 FYN FZD3 FZD4 FZD7 G6PC3 GAA GABBR1 GABPA GABPB1 GABRA4 GABRB1 GABRD GABRG2 GABRG3 GABRP GADD45A GADD45GIP1 GAL3ST4 GALE GALK2 GALNT1 GALNT2 GALT GANAB GAR1 GARRE1 GAS2 GAS6 GATA2 GATA3 GATD3 GCKR GCLM GDAP1L1 GDE1 GDI1 GDPD2 GDPD5 GET1 GFER GFOD1 GFPT1 GGCT GHITM GINS3 GJA4 GJA5 GLDC GLOD4 GLRX2 GLRX3 GLRX5 GMEB1 GMFB GMPPA GNA11 GNA15 GNAI1 GNAZ GNB5 GNG5 GNL3L GNPDA1 GOLGA8A GOLGB1 GOT1 GPATCH8 GPBP1L1 GPC1 GPC3 GPD1L GPER1 GPM6B GPN1 GPN3 GPNMB GPR153 GPR157 GPR162 GPR176 GPR87 GPRIN2 GPX1 GRAP2 GRB10 GREM1 GRHL2 GRIK4 GRIN1 GRINA GRM1 GRM3 GRPEL1 GRSF1 GSN GSPT1 GSS GSTM4 GSTZ1 GTF2A2 GTF2E1 GTF2H5 GTF3A GTPBP2 GTPBP4 H2AC18 H2AC25 H2AC6 H2AX H2BC11 H2BC12 H2BC21 H2BC9 HABP4 HAGH HAUS4 HCCS HCFC2 HDAC3 HDAC5 HDAC6 HDHD3 HEATR1 HEATR3 HELZ HERC1 HERC6 HHEX HIC1 HIPK3 HIRIP3 HIVEP1 HJURP HK1 HLA-C HLA-DRA HLCS HLTF HMGN3 HMMR HMOX1 HNRNPDL HNRNPF HNRNPH1 HOMER1 HOPX HOXA10 HOXA3 HOXA5 HOXA6 HOXC5 HOXC6 HOXC8 HPCA HPCAL4 HPD HPF1 HPN HPR HPRT1 HPS1 HPS4 HPS5 HS2ST1 HSBP1 HSF2 HSPA12A HSPA13 HSPA1A HSPA4 HSPA4L HSPA6 HSPB3 HSPBP1 HSPD1 HTR2A HUS1 HYAL1 HYOU1 IARS1 ICAM1 ICAM3 ICAM5 ICE1 ICMT ICOSLG ID4 IDI1 IDO1 IDS IER5 IFFO1 IFI6 IFIH1 IFITM2 IFRD1 IFT25 IFT38 IFT74 IFT88 IGF2R IGFBP4 IGFBP5 IGHMBP2 IKBKB IKBKE IKZF1 IKZF2 IKZF3 IL10RB IL13RA1 IL18RAP IL1B IL2RA IL33R IL3RA IL6ST ILKAP IMP3 IMP4 IMPA1 IMPDH2 INKA2 INPP1 INPP4A INSIG1 INSIG2 INSL3 INTS14 INTS7 IP6K2 IPO7 IPO8 IQCE IRF1 IRF7 IRF9 IRS2 ISCU ISLR ISOC2 IST1 ITGA1 ITGA2 ITGA5 ITGA6 ITGA8 ITGB1BP2 ITGB2 ITGB4 ITGB7 ITM2B ITM2C ITPK1 ITPR1 IVL IVNS1ABP JADE2 JAG2 JAM2 JCAD JMJD6 JTB KALRN KANSL2 KARS1 KAT2A KAT2B KATNB1 KATNBL1 KAZN KCNA1 KCNA5 KCNAB2 KCNAB3 KCNB1 KCND1 KCNE4 KCNH6 KCNJ15 KCNJ2 KCNJ8 KCNK1 KCNK10 KCNK3 KCNMA1 KCNMB2 KCNN4 KCTD17 KCTD20 KCTD5 KDM4B KDM4C KDM5A KDM5B KDM5C KHDRBS3 KHSRP KIAA0040 KIAA0319 KIAA0753 KIDINS220 KIF13B KIF15 KIF17 KIF20A KIF20B KIF23 KIF2C KIF5C KIFBP KIRREL1 KIT KITLG KLF11 KLF6 KLHDC2 KLHL18 KLHL21 KLHL24 KLHL4 KLHL9 KLK1 KLK13 KLK7 KLRD1 KNL1 KNOP1 KPNA3 KPNB1 KRCC1 KRT10 L2HGDH LAGE3 LAMA3 LAMB1 LAMB3 LAMC1 LAMTOR3 LARP4 LARP4B LARP6 LASP1 LATS1 LBR LCMT2 LCN2 LDAH LDB1 LDB2 LEP LEPROT LGI1 LHPP LIF LIFR LIG1 LIG4 LILRB4 LIMCH1 LIPA LLGL1 LMAN2L LMNB2 LMO2 LMTK2 LOXL1 LPAR2 LPAR3 LPP LRCH3 LRFN3 LRIF1 LRIG2 LRP12 LRP2BP LRP3 LRP8 LRPAP1 LRRC15 LRRC17 LRRC23 LSM3 LSM4 LSM6 LSM7 LSM8 LSS LTA4H LTF LTN1 LYN LYRM1 LYZ MAB21L1 MACIR MACROD1 MAD2L1BP MAGED1 MAGI2 MAGT1 MAK MAL MAMLD1 MAN1B1 MAN2B1 MAN2B2 MAN2C1 MANBA MAOB MAP1A MAP2 MAP2K2 MAP2K5 MAP2K7 MAP3K11 MAP3K13 MAPK11 MAPK7 MAPK8 MAPK8IP2 MAPK8IP3 MAPKAP1 MAPKAPK2 MAPKAPK3 MAPKBP1 MAPRE3 MARCKSL1 MARK2 MATK MAU2 MBD2 MBNL1 MBNL2 MCCC1 MCL1 MCM2 MCOLN1 MCUR1 MDK ME2 MED12 MED14 MED18 MED25 MED9 MEF2A MEF2C MELK METTL25B METTL5 MFAP2 MIA2 MICALL1 MIER2 MILR1 MINDY1 MINDY2 MIS18A MKI67 MKLN1 MKRN2 MLLT10 MLLT3 MLX MMACHC MMP1 MMP24 MMP27 MMP28 MNAT1 MNDA MOB3B MOCS1 MOCS3 MOK MORC4 MOSPD1 MPZL1 MRM3 MRPL12 MRPL17 MRPL20 MRPL23 MRPL33 MRPL35 MRPL42 MRPL46 MRPS11 MRPS16 MRPS27 MRPS30 MRPS33 MRPS35 MRPS7 MRS2 MRTFB MS4A2 MS4A4A MSRA MT1F MTAP MTF2 MTFR1 MTHFD1 MTM1 MTMR14 MTMR3 MTNAP1 MUC1 MUTYH MVK MVP MX1 MXD1 MXD4 MYBL2 MYC MYCBP2 MYH7B MYL5 MYL6B MYO10 MYO15B MYO16 MYO1C MYT1L N4BP2L2 N4BP3 NAA16 NAA35 NAAA NADK NAGK NAMPT NAP1L1 NAPA NAPG NAT10 NAXD NBR1 NCALD NCAN NCAPG NCAPG2 NCAPH NCBP1 NCF2 NCF4 NCOA2 NCOA4 NCOR1 NCOR2 NCS1 NCSTN NDC1 NDFIP1 NDRG1 NDUFA1 NDUFA10 NDUFA3 NDUFB1 NDUFC1 NDUFV2 NECAB2 NECTIN1 NEDD9 NEIL1 NEK1 NEK11 NEK9 NELFE NEMP1 NEU3 NEURL1 NEUROD2 NEUROD6 NFATC4 NFE2L3 NFIL3 NFKBIB NFKBIE NFKBIL1 NFX1 NGDN NGF NHP2 NINL NIPA2 NISCH NIT2 NKAPD1 NKX3-1 NLK NLRP3 NMB NMD3 NME3 NME7 NMRK1 NMT1 NNMT NNT NOL3 NOP10 NOP14 NOP16 NOSIP NOTCH1 NOVA2 NOX4 NPC1 NPIPB3 NPM3 NPR3 NPRL2 NPTN NPY NR1H2 NR4A1 NR4A3 NR6A1 NRBF2 NRG2 NRIP1 NRIP3 NRSN2 NRXN1 NSDHL NTAN1 NTHL1 NTRK2 NTRK3 NUCB2 NUDC NUDT9 NUP205 NUP214 NUP62 NUP88 NXPH3 NXPH4 NXT2 OBI1 OCA2 OCRL OGG1 OIP5 OPN3 OPTN OR10H3 ORAI3 OSBP OSBPL3 OSGIN1 OSGIN2 OSR2 OTUB1 OTUD4 OVOL1 OXLD1 P2RX4 P2RX5 P2RY2 P3H3 P4HA2 PA2G4 PACRG PACS1 PACSIN3 PAF1 PAFAH1B1 PAFAH2 PAICS PAK1 PAK5 PALB2 PALM PALS1 PARG PARP11 PARP12 PARP3 PATZ1 PBK PBX1 PCDH12 PCDHB6 PCGF3 PCLAF PCM1 PCP4 PDE1B PDE4A PDE4B PDE4D PDE6D PDE8B PDGFA PDGFD PDGFRB PDHA1 PDIA5 PDSS2 PDYN PDZRN3 PEA15 PEBP1 PECR PEF1 PEG3 PELO PEMT PES1 PEX11A PEX16 PEX3 PFAS PFDN4 PFDN6 PFKM PGAP2 PGD PGLYRP4 PGM3 PGPEP1 PGRMC1 PHB1 PHC1 PHF1 PHIP PHKB PHKG2 PHLDA3 PI4K2A PI4KA PI4KB PIAS4 PICK1 PID1 PIGB PIGG PIGN PIGP PIK3R3 PIK3R5 PIM1 PITPNA PITRM1 PKM PKP2 PLA2G12A PLA2G15 PLCB3 PLCH2 PLCL1 PLEK PLEKHA2 PLEKHA6 PLEKHF1 PLEKHF2 PLLP PLN PLOD2 PLOD3 PLPP2 PLPPR4 PLS1 PMAIP1 PMVK PNKP PNP PNPLA2 PNPO PNRC1 POF1B POLE2 POLQ POLR1C POLR2D POLR2F POLR2I POLR3C POLR3E POMGNT1 POMP POMT2 PON2 POP4 POP5 PORCN POSTN PPA2 PPARD PPFIA3 PPIA PPIL2 PPM1H PPOX PPP1CA PPP1R12A PPP1R12B PPP1R13B PPP1R37 PPP1R8 PPP2CA PPP2CB PPP2R2A PPP2R5B PPP2R5C PPP5C PPP6R1 PPP6R3 PPWD1 PRAF2 PRCP PRDX3 PRDX4 PRICKLE3 PRKAB2 PRKAG2 PRKAR2A PRKCH PRKCQ PRKCSH PRKDC PRMT1 PRMT5 PRMT7 PRPF18 PRR15L PRR36 PRRX1 PRUNE1 PSAT1 PSKH1 PSMA3 PSMA6 PSMB3 PSMB5 PSMB7 PSMC2 PSMD11 PSMD14 PSMD6 PSMD9 PSME1 PSMG2 PTBP3 PTDSS1 PTER PTGIR PTGS1 PTK2B PTK7 PTOV1 PTP4A1 PTPA PTPN1 PTPN14 PTPN21 PTPN6 PTPN7 PTPRF PTPRH PTPRO PTPRU PTTG1 PTX3 PUM2 PURA PVR PXDC1 PXMP2 PYGB QSER1 QTMAN QTRT1 R3HCC1L R3HDM2 RAB11A RAB11FIP2 RAB11FIP5 RAB21 RAB27A RAB28 RAB31 RAB33A RAB38 RAB3A RAB3GAP2 RAB4A RAB5C RAB5IF RAD1 RAD21 RAD51AP1 RAD9A RAMP1 RAMP2 RANBP3 RANBP6 RANGAP1 RAP1A RAPGEF2 RAPSN RASA1 RASSF2 RB1CC1 RBBP4 RBBP5 RBBP7 RBFOX1 RBKS RBM14 RBM15B RBM28 RBM41 RBM8A RBMX2 RCAN1 RCN1 RCN2 RDH11 RDH5 REEP4 REL RELB REST RETREG2 RETREG3 REX1BD RFC1 RFK RFNG RFX3 RGS16 RGS20 RGS5 RGS9 RHOBTB1 RHOBTB2 RHOG RIBC2 RIC3 RIMS1 RIMS2 RIN2 RLN2 RMND5A RNASE1 RNASE6 RNASEH2A RND1 RNF125 RNF2 RNF24 RNF31 RNF7 RNFT2 RNMT RNPEPL1 ROBO1 ROCK2 ROGDI RPA1 RPA3 RPA4 RPL11 RPL17 RPL19 RPL26 RPL26L1 RPL27 RPL27A RPL31 RPL35A RPL36 RPL36AL RPL7A RPP30 RPP38 RPS12 RPS13 RPS15A RPS27 RPS27L RPS4X RPS6KA1 RPS6KA6 RPSA RRAGC RRM1 RRN3 RRP1 RRP15 RRP1B RSAD1 RSAD2 RTCA RTN1 RTN4 RTP4 RUBCN RUNX1T1 RUVBL2 RWDD1 RWDD2A RWDD3 RXYLT1 RYR3 S100A9 SACM1L SACS SALL2 SAMD14 SAMD4B SAP18 SAP30L SATB1 SAV1 SAYSD1 SBF1 SBNO1 SCAMP2 SCAMP3 SCAMP4 SCAMP5 SCAPER SCCPDH SCN3B SCN7A SCNN1D SCPEP1 SDF2 SDHC SEC13 SEC14L2 SEC14L5 SEC23IP SEC24C SEC24D SEC61A1 SECTM1 SEL1L SELENOT SELENOW SEMA3F SEMA4D SEMA4F SENP3 SERBP1 SERF2 SERINC3 SERINC5 SERPINA1 SERPINB3 SERPINB6 SERPINB9 SERTAD3 SESN1 SET SETDB1 SF3B1 SF3B3 SF3B4 SFPQ SFRP4 SFRP5 SFXN1 SGCB SGSH SH2D3A SH3BP4 SH3BP5 SH3GL2 SH3GL3 SH3GLB1 SHFL SHLD2 SHMT2 SHOC2 SIGLEC1 SIGMAR1 SIK1 SIL1 SIRT1 SIRT3 SIRT4 SIT1 SKA1 SKIC2 SLAMF8 SLC11A1 SLC12A5 SLC12A9 SLC15A3 SLC1A2 SLC1A4 SLC1A5 SLC20A2 SLC22A3 SLC25A13 SLC25A14 SLC25A20 SLC25A36 SLC25A44 SLC25A46 SLC25A5 SLC26A2 SLC27A2 SLC28A3 SLC2A10 SLC2A11 SLC2A4RG SLC30A9 SLC31A1 SLC31A2 SLC35A1 SLC35A3 SLC35A5 SLC35E2B SLC38A10 SLC38A7 SLC39A6 SLC3A2 SLC41A3 SLC44A4 SLC50A1 SLC61A1 SLC66A2 SLC6A11 SLC6A9 SLC8A2 SLC8B1 SMAD9 SMARCA2 SMARCAL1 SMARCD2 SMARCE1 SMC3 SMC4 SMCO4 SMG6 SMG8 SMIM7 SMNDC1 SMUG1 SNAI1 SNAP25 SNAPC5 SNCA SNCB SNF8 SNRK SNRPC SNRPD1 SNRPF SNW1 SNX11 SNX13 SNX19 SOAT1 SOCS2 SOD1 SORBS3 SORCS3 SORD SORL1 SOSTDC1 SOX18 SOX2 SOX5 SP1 SP110 SP140L SPAG5 SPAG7 SPARCL1 SPATA20 SPATA2L SPC25 SPDL1 SPHK1 SPIDR SPP1 SPRING1 SPTAN1 SPTLC2 SQOR SREK1 SREK1IP1 SRM SRP14 SRP54 SRP72 SRPK1 SRPRA SRRM1 SRRT SRSF11 SRSF3 SRSF4 SRSF6 SS18L2 SSBP2 SSR1 SSX7 ST18 ST3GAL1 ST3GAL2 ST6GALNAC2 ST8SIA3 ST8SIA5 STAG2 STAM STAM2 STAMBP STAP2 STAT2 STC1 STEAP1B STEAP4 STK10 STK24 STK4 STMN1 STMN2 STMN3 STON1 STRN STX1A STX8 STXBP1 STXBP2 STYK1 STYXL1 SUGP1 SUMO1 SUPT16H SUPT7L SUV39H1 SUZ12 SWAP70 SYMPK SYNCRIP SYNDIG1 SYNE2 SYNJ2BP SYPL1 SYT17 TAB2 TAC1 TAC3 TACC3 TACSTD2 TAF10 TAF1C TAF4B TAF5L TAF7 TAGLN2 TANC2 TAPBP TARS1 TATDN2 TBC1D1 TBC1D22A TBC1D30 TBC1D5 TBC1D8 TBCC TBKBP1 TBP TBX5 TBXA2R TCERG1 TCF7L1 TCFL5 TCN1 TCOF1 TCTA TCTN1 TCTN3 TDP1 TEF TEK TENT5A TERF2IP TERT TESK1 TET3 TEX30 TF TFAP2A TFB2M TFIP11 TGFB2 THAP1 THAP10 THBD THOC6 THRA TICAM1 TIE1 TIMCC TIMELESS TIMM10 TIMM17A TIMM22 TIMP2 TIMP4 TIPARP TIPIN TIPRL TJP3 TK1 TK2 TLN2 TLR3 TM9SF3 TMCO1 TMED1 TMED2 TMED3 TMEM106C TMEM109 TMEM121 TMEM132A TMEM140 TMEM14B TMEM151B TMEM161A TMEM187 TMEM222 TMEM242 TMEM243 TMEM258 TMEM268 TMEM35A TMEM38B TMEM41B TMEM43 TMEM50A TMEM50B TMEM51 TMEM74B TMEM87A TMEM8B TMEM97 TMLHE TMPO TMX1 TMX2 TMX4 TNC TNFAIP2 TNFAIP3 TNFAIP6 TNFRSF11B TNFRSF21 TNFRSF4 TNFRSF9 TNFSF10 TNFSF8 TNN TNNI2 TNNI3K TNPO2 TNS4 TOB2 TOM1 TOP1 TOP2A TOR1B TP53 TP53AIP1 TP53BP2 TP53I3 TP63 TP73 TPO TPP1 TPR TPSAB1 TPX2 TRABD TRAF6 TRAK2 TRANK1 TRAPPC14 TRAPPC3 TRAPPC4 TRAPPC6A TRAPPC9 TRHDE TRIB1 TRIB3 TRIM2 TRIM21 TRIM23 TRIM28 TRIM33 TRIM45 TRIM46 TRIM62 TRIM66 TRIM68 TRIP13 TRMT112 TRO TRPC6 TRPM1 TRPM2 TRPV4 TSC22D2 TSGA10 TSLIG3A TSPAN13 TSPAN15 TSPAN6 TSPAN8 TSR1 TSR2 TTC13 TTC4 TTF1 TTLL3 TTN TTPAL TUBB TUBB2A TUBG1 TUBGCP4 TUFT1 TULP3 TWF2 TXN TXNDC15 TXNL4A TXNRD3 TYROBP TYW1 UBAC1 UBAP2L UBE2E1 UBE2I UBE2Q1 UBE3C UBL3 UBL4A UBR2 UBR7 UBXN2B UBXN4 UBXN7 UCK2 UGP2 ULBP2 UNC50 UNC5C UNC93A UNG UNKL UPP1 UQCRH URB2 URGCP USB1 USF2 USP1 USP10 USP19 USP21 USP22 USP3 USP32 USP33 USP47 USP6NL USP7 USP9X USPL1 UTP11 UTP3 UTP6 UVRAG VAC14 VAMP1 VAMP8 VAPB VAT1 VAV3 VCAM1 VCP VCPIP1 VDR VGLL4 VPS35 VPS37B VPS41 VRK1 VRK2 VTN WAC WAPL WARS1 WBP4 WDR12 WDR19 WDR26 WDR43 WDR45 WDR46 WDR7 WDR74 WDR77 WDTC1 WFS1 WIF1 WIPF1 WIPF2 WIPI1 WLS WNT11 WNT5A WNT6 WSCD1 WT1 WWOX XBP1 XCL1 XPNPEP1 XPO7 XRCC1 XRCC5 XYLT2 YAF2 YAP1 YIPF1 YIPF2 YIPF3 YIPF4 YJU2 YJU2B YPEL5 YTHDC1 YTHDF1 YTHDF2 YWHAB ZBTB11 ZBTB18 ZBTB22 ZBTB3 ZBTB32 ZBTB43 ZBTB44 ZBTB48 ZBTB6 ZBTB7B ZC3H13 ZC3H4 ZCCHC10 ZCWPW1 ZDHHC17 ZER1 ZFAND5 ZFC3H1 ZFHX3 ZFP2 ZFP36L2 ZFP64 ZFR ZFTRAF1 ZHX3 ZKSCAN4 ZKSCAN8 ZMAT3 ZMYM2 ZMYM5 ZNF10 ZNF106 ZNF117 ZNF154 ZNF195 ZNF202 ZNF235 ZNF239 ZNF253 ZNF254 ZNF263 ZNF3 ZNF302 ZNF318 ZNF329 ZNF34 ZNF385D ZNF394 ZNF408 ZNF415 ZNF419 ZNF428 ZNF432 ZNF444 ZNF460 ZNF473 ZNF500 ZNF536 ZNF557 ZNF589 ZNF609 ZNF614 ZNF623 ZNF654 ZNF710 ZNF79 ZNHIT3 ZWILCH
